Paper: PMC10231643 (part 8 of 8)
Source: Rummagene, which extracts columns of genes from supplementary tables. Genes are given as human symbols even where the study used another organism, and not in the table's order.

Column: Table_3.XLSX-GO_ANALYSIS-Unnamed_4
Caption: in entorhinal cortex (Supplementary Table 2); 2,196 changes in gray matter of temporal cortex (**Supplementary Table 3**)  Click here for additional data file
Genes (1284): AASS, ABCA8, ABHD1, ABHD14B, ABL2, ABTB2, ACACB, ACADS, ACAN, ACBD3, ACBD4, ACOT11, ACOT2, ACOX2, ACP2, ACSBG1, ACSF2, ACSL1, ACSS1, ACTR1B, ACVR2B, ACY3, ADAM17, ADAM19, ADAMTS10, ADAMTS13, ADAMTS2, ADAMTS9, ADCK1, ADCY4, ADGRV1, ADHFE1, ADIRF, ADM, ADRA2B, ADSS1, AEBP1, AEBP2, AFF1, AFF4, AGAP1, AGO2, AGO3, AGPS, AGT, AHR, AHSA1, AJAP1, AK8, AK9, AKAP6, AKR1A1, AKR1C1, AKR1C2, AKR7A3, AKR7L, ALCAM, ALDH1A1, ALDH3A2, ALDH4A1, ALDH7A1, ALKBH6, ALOX5AP, AMD1, AMDHD2, AMT, ANGPT2, ANKH, ANO6, AOC3, AP1AR, AP1G1, AP3M1, AP4E1, AP5S1, APAF1, APC, API5, APOBEC3G, APOM, APPL1, APRT, AQP5, AR, ARCN1, ARFGEF3, ARG2, ARHGAP1, ARHGAP12, ARHGAP24, ARHGAP6, ARHGEF12, ARHGEF6, ARHGEF7, ARID4A, ARID5B, ARIH1, ARRDC1, ARVCF, ASAP1, ASCL1, ASL, ASMTL, ASXL2, ATAD3A, ATAD3B, ATF1, ATF2, ATF3, ATF6, ATG2A, ATG2B, ATL3, ATP10A, ATP11A, ATP11B, ATP11C, ATP1B2, ATP1B3, ATRX, AZIN2, B9D1, BACH2, BBOX1, BBS9, BCAT1, BCKDHB, BCKDK, BCLAF1, BEST4, BHMT2, BLM, BMAL1, BMP2, BMP7, BMPR2, BOC, BRD4, BRWD3, BTN2A1, BTNL9, BUB3, C2orf42, C5, C5AR1, CA14, CA4, CAB39, CACYBP, CALCRL, CALD1, CAMSAP2, CAND1, CAPN7, CAPRIN1, CARNMT1, CARNS1, CAST, CAVIN3, CBL, CBLB, CBLL1, CCDC24, CCDC62, CCDC71, CCDC78, CCDC88C, CCN1, CCNL2, CCNT1, CCP110, CCS, CCT4, CCT5, CCT6A, CCT6B, CD163, CD248, CD274, CD2AP, CD44, CD47, CD93, CDH1, CDH19, CDK12, CDK5RAP3, CDK6, CDT1, CEBPG, CEMIP2, CENPW, CEP120, CEP126, CEP131, CEP135, CEP164, CEP97, CEPT1, CERCAM, CERS6, CERT1, CES2, CES3, CES4A, CFAP410, CFP, CHADL, CHDH, CHEK1, CHMP6, CHN2, CHORDC1, CHRNA5, CHST7, CHTF18, CIB2, CILK1, CIRBP, CKMT2, CKS2, CLCN4, CLEC3B, CLIC2, CLINT1, CLMN, CLN8, CLTCL1, CLVS1, CNOT4, CNOT6, CNOT6L, CNST, COBL, COL20A1, COL28A1, COL7A1, COL9A3, COMTD1, COPE, COPS2, COPZ2, CORO1C, COX4I2, COXFA4L2, CPNE6, CPS1, CPT2, CRABP1, CRB1, CREB1, CREB3L4, CREBBP, CREBRF, CRK, CRY1, CRYL1, CRYZ, CSNK1G3, CSRNP2, CST3, CTCF, CTDSP1, CTHRC1, CTNNBIP1, CTSH, CTSO, CTTNBP2, CX3CR1, CXCL8, CXCR4, CYB561D2, CYB5D2, CYB5R1, CYB5R3, CYGB, CYLD, CYP11A1, CYP2C8, CYP2D7, D2HGDH, DALRD3, DAP, DBF4B, DCAF10, DCAF17, DCP1A, DCPH1, DCTN4, DCTN5, DDX18, DDX21, DDX28, DDX3X, DDX6, DDX60, DEAF1, DEGS2, DEK, DHFR2, DHODH, DHX15, DHX58, DIS3, DIXDC1, DLG1, DLG2, DMD, DMGDH, DMKN, DNAJA1, DNAJA4, DNAJB1, DNAJB4, DNAJB6, DNAJC3, DNMT3B, DNPH1, DPH6, DR1, DRAM1, DRC1, DRD4, DSE, DSEL, DSTYK, DUS2, DUSP1, DUSP16, DUSP19, DYRK1A, DYRK1B, EARS2, ECHDC2, EDEM3, EDIL3, EEFSEC, EFCAB11, EFEMP1, EFEMP2, EIF2AK2, EIF2AK3, EIF4E, EIF4E3, EIF4G2, EIF5, ELF1, ELL2, ELOVL6, EMID1, ENAH, ENDOU, ENHO, ENOX1, ENPP4, ENTPD2, ENTPD4, EPHA10, EPHX2, EPS15, ERBB2, ERC1, ERCC6L2, ERO1B, ESYT3, ETFB, ETNPPL, ETS1, EXOC5, EXTL1, EYA3, EYA4, FAAH, FAAP100, FAAP20, FADS2, FAH, FAM13B, FAM169A, FAN1, FANCC, FANCG, FATE1, FBXO15, FBXO5, FBXW11, FCGR2A, FCGR2B, FER, FGF22, FGFR3, FGGY, FHDC1, FIGN, FIGNL2, FITM2, FKBP10, FKBP4, FLT1, FMO4, FNIP2, FOLH1, FOLR2, FOS, FOXK1, FOXN3, FOXP1, FPGS, FRMD5, FUBP1, FUOM, FUS, FUZ, FXR1, FXYD1, FYTTD1, G2E3, G3BP1, G6PC3, GABPA, GABPB1, GALE, GALK1, GALT, GAMT, GAN, GAPVD1, GAREM1, GAS2, GATAD2B, GBE1, GBP1, GCDH, GDPD2, GEM, GFPT2, GGACT, GGT5, GIPC1, GIPR, GKAP1, GLB1L, GLB1L2, GLI3, GNAQ, GNB4, GNL3L, GOLGA3, GOLGB1, GOLT1A, GOPC, GPAA1, GPATCH2, GPD1, GPR143, GPR37L1, GPRC5C, GPT, GPT2, GPX7, GRB10, GRIN2C, GSAP, GSPT1, GSS, GSTA4, GSTM5, GSTZ1, GTF2A1, GTF2E2, GUCA1B, GUCY1A1, GUCY1A2, H2AC25, H2BC26, H2BC5, HACD2, HAP1, HBB, HBG2, HBQ1, HCFC1, HECA, HELZ, HEMK2, HEPH, HERC3, HES5, HES6, HEXD, HFM1, HGD, HGSNAT, HIBCH, HINT2, HIP1, HIPK1, HIPK3, HIVEP3, HK2, HLA-DRB5, HMBOX1, HMGB3, HMGCL, HNRNPC, HNRNPLL, HSD17B8, HSDL2, HSP90AA1, HSP90AB1, HSP90B1, HSPA1L, HSPA4, HSPA4L, HSPA5, HSPA8, HSPB1, HSPD1, HSPH1, HTR1B, HYCC1, ICAM3, ICAM5, ID1, IDH2, IDNK, IDUA, IFI27, IFI35, IFI6, IFIH1, IFNAR1, IFT52, IGF1R, IKBIP, IKZF5, IL10RA, IL11RA, IL17D, IL17RC, IL1B, INCA1, ING1, INHA, INKA1, INO80D, INSM1, INSR, INTS14, INTS7, IPO7, IQGAP1, IRAK2, IRAK3, ISG15, ITCH, ITGA10, ITGA2B, ITGA8, ITGAV, ITGB3BP, ITGB8, ITSN2, JADE2, JHY, JMJD6, JMY, KAT6A, KCNE4, KCNJ8, KDM5A, KDM7A, KHDRBS3, KIDINS220, KIF11, KIF1B, KIF5B, KIF5C, KLF6, KLF7, KLHDC9, KLHL13, KLHL3, KLHL7, KLHL8, KLK5, KLRG1, KMT2E, KNTC1, KPNA3, KPNA6, KRR1, KSR2, L3MBTL3, LAMP2, LAPTM5, LARP4, LATS1, LCA5, LCN12, LDB3, LDHD, LFNG, LGI4, LHPP, LIFR, LILRA4, LIMCH1, LIMD1, LIMS1, LIMS2, LIN7B, LIN9, LIX1, LMAN1, LMF1, LNPEP, LOXL1, LPAR3, LPCAT3, LPGAT1, LRIF1, LRIG1, LRRC24, LRTOMT, LSR, LY6H, LYPLAL1, LYST, LZIC, MAFF, MALT1, MAMSTR, MAN1B1, MAN2C1, MANEA, MAP10, MAP3K1, MAP3K13, MAP3K2, MAP3K7, MAPRE2, MAPT, MARCHF8, MASP1, MAT2A, MATN3, MBNL1, MCCC2, MCF2L2, MDK, MECP2, MECR, MED1, MED13, MEGF10, MEGF9, MEI1, MEIS3, METRN, METTL15, METTL16, METTL22, MFAP4, MGA, MGAT5, MGMT, MIER1, MIER3, MIF4GD, MINDY2, MIS18BP1, MITF, MKLN1, MKNK2, MLC1, MLLT3, MMAA, MMP28, MOB1A, MORC3, MPZL1, MRC2, MRPL55, MSR1, MST1, MTCL2, MTDH, MTF1, MTHFD2, MTHFD2L, MTMR2, MTRF1L, MTRR, MXD3, MYBL1, MYH15, MYL3, MYO10, MYO9A, MYORG, N4BP1, NAA15, NAA40, NAMPT, NAPEPLD, NAPRT, NBN, NCAN, NCBP1, NCOA3, NCOA4, NCOA6, NCOA7, NDRG2, NDUFA7, NEDD4, NEK3, NEK8, NES, NEU4, NEXN, NFASC, NFATC3, NFIB, NFIC, NFIL3, NFKB1, NGFR, NHLRC1, NHLRC2, NIT2, NKX3-1, NME9, NOL6, NOXA1, NPC1, NPC1L1, NPEPPS, NPNT, NPTX2, NPY2R, NQO1, NR1D2, NR2C2, NR3C1, NR4A2, NRBP2, NSD3, NT5C, NT5M, NTNG2, NUDT18, NUDT9, NUFIP2, NUP50, NUP58, OAS1, OBSL1, OGFOD3, OLFML2A, OMD, OPLAH, ORC4, OSGEP, OSGIN2, OTUD4, OTUD6B, OTULIN, P2RY12, P4HA1, P4HA2, PAG1, PAK2, PALS1, PANK1, PAPOLA, PAPOLG, PAQR3, PAWR, PBLD, PBRM1, PBX1, PBX3, PBXIP1, PCBD2, PCDH9, PCF11, PCGF5, PCK2, PDE6B, PDGFRA, PDIA6, PDPR, PDS5A, PDS5B, PDZD8, PDZRN4, PELI1, PELI2, PEMT, PEX10, PEX11G, PEX12, PEX16, PEX5L, PEX7, PGAP1, PGAP3, PGGHG, PGM2, PHAX, PHC3, PHF6, PHIP, PHKG1, PIAS1, PIH1D1, PIH1D2, PIK3AP1, PIK3CA, PIK3CG, PIKFYVE, PIM3, PKN2, PLA2G4C, PLA2G6, PLAAT4, PLAUR, PLCB4, PLCD3, PLD1, PLD2, PLD4, PLEKHA1, PLEKHA3, PLEKHG4, PLEKHH2, PLOD3, PLPP3, PLPPR1, PLS1, PLTP, PNLDC1, PNMT, PNPLA7, POGLUT2, POLD4, POLDIP3, POLL, POLM, POP5, POPDC1, POPDC3, PPAT, PPCDC, PPFIBP1, PPID, PPM1A, PPM1D, PPM1K, PPOX, PPP1R12A, PPP1R12B, PPP1R14A, PPP1R15A, PPP1R1B, PPP1R35, PPP1R3B, PPP1R9A, PPP2R2A, PPP4R2, PPP4R3B, PRDM10, PRKAR1A, PRODH, PRP4K, PRR7, PRRC2C, PSD2, PSD4, PSKH1, PSMB10, PTAR1, PTCH2, PTEN, PTGES3, PTGS2, PTN, PTP4A1, PTP4A3, PTPN11, PTPRJ, PTRH1, PUM2, PURG, PUS3, PUS7L, PYCR2, PYCR3, PYDC1, PYGO1, QDPR, RAB29, RAB39A, RAB8B, RABEP1, RAD50, RAD52, RAMP2, RANBP2, RANBP6, RASAL1, RASSF2, RASSF8, RB1, RBBP5, RBM15, RBM27, RBM3, RBM41, RBMS2, RBP1, RC3H1, RC3H2, RCC2, RCOR1, REEP6, REL, RELA, REPS1, RFX2, RFX4, RFXANK, RGS1, RGS11, RGS16, RGS2, RGS20, RHCE, RHOT1, RHOT2, RIC8B, RICTOR, RIDA, RIF1, RIN1, RLBP1, RLF, RMND5A, RNASE1, RNASEL, RNF111, RNF126, RNF152, RNF168, RNF169, RNF2, RNF207, RNF215, RNF32, RNF43, RNF6, RNLS, RO60, ROCK1, ROGDI, RORA, RPRD1A, RPRD2, RPS6KB1, RPS6KL1, RRP15, RSAD1, RSBN1, RTN4RL2, RTP4, RYR3, S100A1, S100A13, S100B, S100PBP, SACK1H, SACM1L, SACS, SAMD8, SAMHD1, SAPCD2, SARDH, SASS6, SC5D, SCARB2, SCPEP1, SCYL2, SDC3, SDS, SELENBP1, SELL, SEMA3B, SEMA3E, SEMA3F, SEMA7A, SENP5, SERPINA5, SERPINE1, SESN2, SETD7, SFXN5, SH3PXD2B, SHARPIN, SHISA7, SHISA8, SHPRH, SHQ1, SIK2, SIPA1L2, SIRT1, SIRT4, SIX5, SLAIN2, SLC12A2, SLC13A3, SLC13A5, SLC15A2, SLC16A1, SLC16A11, SLC22A6, SLC25A18, SLC25A24, SLC25A30, SLC25A45, SLC27A3, SLC2A10, SLC2A3, SLC35B2, SLC35F3, SLC35H1, SLC37A4, SLC38A2, SLC38A3, SLC38A5, SLC39A4, SLC44A2, SLC48A1, SLC6A11, SLC6A12, SLC9A3, SLCO1C1, SLK, SLMAP, SLX4, SMAD5, SMARCA5, SMARCC1, SMC1A, SMC4, SMG1, SMG7, SMNDC1, SMO, SNAPC3, SNIP1, SNORC, SNTA1, SNX16, SNX27, SOAT1, SOCS7, SOD3, SORT1, SOS1, SOX17, SP4, SPART, SPAST, SPIN1, SPIRE1, SPON1, SPOPL, SPPL2B, SPR, SPRED1, SPRN, SRBD1, SRD5A3, SREBF1, SREK1, SRGAP1, SRGN, SRPK1, SRPK2, SRSF10, SSH1, SSH2, ST13, ST6GALNAC1, STAG1, STAG2, STAM2, STARD7, STIP1, STK33, STK38L, STKLD1, STOX2, STX6, SUCLG2, SUGT1, SURF1, SUV39H2, SWAP70, SYNCRIP, SYNE4, SYNRG, TAF1A, TAF3, TAF6L, TANC1, TAOK1, TARBP1, TARDBP, TARS1, TBC1D13, TBC1D23, TBC1D8B, TBL3, TBPL1, TCEA2, TCF12, TCF4, TCP1, TCTA, TEAD4, TENT4B, TFAP2C, TFDP2, TFPI, THBS3, THNSL2, THPO, THUMPD1, TIAL1, TIFA, TIPARP, TIRAP, TLK2, TM7SF2, TMCC1, TMED5, TMEM106B, TMEM129, TMEM175, TMEM208, TMEM33, TMEM87A, TMEM88, TMOD2, TMOD3, TMPO, TMPRSS5, TMTC3, TMX1, TNFAIP3, TNFRSF10A, TNFRSF12A, TNFRSF14, TNFSF10, TNKS, TNKS2, TNPO1, TNPO3, TNRC6B, TNS1, TNS2, TOGARAM1, TOP1, TOR1AIP2, TP53BP1, TPPP3, TPR, TPSB2, TRAF6, TRAIP, TRAPPC6A, TRIM2, TRIM22, TRIM25, TRIM45, TRIM47, TRIM5, TRIM52, TRIP11, TRIP12, TRMT13, TRMT1L, TRPC5, TRPM7, TSPAN4, TST, TTBK2, TTC21A, TTC8, TTL, TTPA, TTYH1, TUBGCP4, TXLNG, TXNDC5, TXNRD1, TYW2, TYW3, UBA7, UBE2D3, UBN1, UBP1, UBQLN1, UBXN2A, UBXN2B, UBXN7, UHRF2, UPF2, USH1C, USP12, USP18, USP31, USP32, USP37, USP45, USP8, VAMP4, VEZF1, VPREB3, VPS13D, VPS33B, WAC, WASHC4, WASL, WDR33, WDR36, WDR76, WDSUB1, WIF1, WNT7B, WWC2, WWP1, XAF1, XBP1, XIAP, XPO1, XRCC1, XRCC3, XRN1, YBX3, YES1, YIF1A, YOD1, YTHDF3, YWHAQ, ZBTB1, ZBTB16, ZBTB38, ZBTB40, ZC3H15, ZC3H8, ZDHHC12, ZDHHC20, ZFAND1, ZFR, ZFX, ZMPSTE24, ZMYM4, ZMYND15, ZMYND8, ZNF24, ZNF296, ZNF318, ZNF354C, ZNF431, ZNF507, ZNF638, ZNF76, ZNF784, ZNF91, ZNRF3

Column: Table_3.XLSX-PHENOTYPE_ANALYSIS-Unnamed_3
Caption: in entorhinal cortex (Supplementary Table 2); 2,196 changes in gray matter of temporal cortex (**Supplementary Table 3**)  Click here for additional data file
Genes (331): AASS, ACADS, ACAN, ACOX2, ACP2, ACVR2B, ADAM17, ADAMTS10, ADAMTS13, ADAMTS2, ADGRV1, ADRA2B, ADSS1, AEBP1, AFF4, AGPS, AHR, AK9, AKR1C2, ALDH3A2, ALDH4A1, ALDH7A1, AMT, ANKH, ANO6, AP4E1, APC, APRT, AR, ARCN1, ARHGEF6, ARSL, ARVCF, ASCL1, ASL, ASXL2, ATAD3A, ATF6, ATL3, ATP11A, ATRX, B9D1, BBS9, BCKDHB, BCKDK, BLM, BMP2, BMPR2, BRWD3, BUB3, C5, CA4, CAST, CBL, CCDC88C, CCT5, CDH1, CDK6, CDT1, CEP120, CEP126, CEP135, CEP164, CERT1, CFAP410, CFP, CIB2, CILK1, CLCN4, CLIC2, CLMP, CLN8, COL7A1, COL9A3, COX4I2, CPS1, CPT2, CRB1, CREB1, CREBBP, CST3, CTCF, CTHRC1, CXCR4, CYB5R3, CYLD, CYP11A1, D2HGDH, DCAF17, DCTN4, DDX3X, DEAF1, DHODH, DMD, DNAJB6, DNAJC3, DNMT3B, DRC1, DSE, DSTYK, DYRK1A, DYRK1B, EARS2, EFEMP1, EFEMP2, EIF2AK3, ERBB2, ERCC6L2, ERMARD, ETFB, FAH, FAN1, FANCC, FANCG, FGFR3, FKBP10, FOS, FOXP1, FUS, FUZ, G6PC3, GALE, GALK1, GALT, GAMT, GAN, GATAD2B, GBE1, GCDH, GLI3, GNAQ, GNB4, GPAA1, GPD1, GPR143, GPT2, GSS, GTF2E2, GUCA1B, GUCY1A1, HBB, HBG2, HCFC1, HGD, HGSNAT, HIBCH, HMGB3, HMGCL, HSPB1, HSPD1, HYCC1, IDH2, IDUA, IFIH1, IFT52, IGF1R, IL10RA, IL11RA, IL17RC, ING1, INSR, ITCH, ITGA2B, ITGA8, KAT6A, KCNJ8, KIDINS220, KIF11, KIF1B, KIF5C, KLF6, KLHL7, LAMP2, LCA5, LDB3, LFNG, LGI4, LIFR, LIMS2, LMAN1, LMF1, LYST, MALT1, MAN1B1, MAP3K1, MAP3K7, MAPRE2, MAPT, MASP1, MATN3, MCCC2, MECP2, MECR, MEGF10, MGMT, MITF, MLC1, MMAA, MSR1, MST1, MTMR2, MTRR, MYL3, MYO9A, NAA15, NBN, NDUFAF3, NEK8, NEXN, NFKB1, NHLRC1, NPC1, NR3C1, NR4A2, NSD3, OBSL1, OPLAH, ORC4, OSGEP, OTUD6B, OTULIN, P2RY12, P4HA2, PBX1, PCK2, PDE6B, PDGFRA, PEX10, PEX12, PEX16, PEX7, PGAP1, PGAP3, PHF6, PHIP, PIK3CA, PLA2G6, PLCB4, PLD1, PLEKHG4, PLOD3, POMK, POPDC1, PPM1D, PPOX, PPP1R15B, PRKAR1A, PRODH, PTCH2, PTEN, PTPN11, PUS3, PYCR2, QDPR, RAD50, RB1, REEP6, REPS1, RFXANK, RLBP1, RNASEL, RNF168, RNF6, ROBO3, ROGDI, RORA, SACK1H, SACS, SAMHD1, SASS6, SC5D, SCARB2, SEMA3E, SH3PXD2B, SIX5, SLC13A5, SLC16A1, SLC25A24, SLC2A10, SLC2A3, SLC37A4, SLC39A4, SLC49A4, SLC9A3, SLX4, SMC1A, SMO, SNIP1, SOS1, SOX17, SPART, SPAST, SPR, SPRED1, SRD5A3, STAG1, SUGCT, SURF1, SYT14, TAF1A, TARDBP, TBC1D23, TCF12, TCF4, THPO, TMEM106B, TMPO, TMTC3, TNFAIP3, TNPO3, TRAF6, TRAIP, TRIM2, TRIP11, TRIP12, TTBK2, TTC8, TTPA, TUBGCP4, USH1C, USP18, USP8, VPS33B, WAC, XIAP, XRCC1, ZBTB16, ZMPSTE24, ZNF141, ZNF644, ZNF81

Column: Table_3.XLSX-GSEA_ANALYSIS-Unnamed_3
Caption: in entorhinal cortex (Supplementary Table 2); 2,196 changes in gray matter of temporal cortex (**Supplementary Table 3**)  Click here for additional data file
Genes (921): ABCC5, ABCE1, ABHD2, ABHD4, ACACA, ACKR1, ACSL3, ACTC1, ACTN1, ACTR3, ACVR1B, ACVR2A, ADA, ADAM10, ADAM17, ADAM19, ADAM8, ADAM9, ADAMTS1, ADD2, ADGRL2, ADGRL4, ADIPOR2, ADM, ADRA2B, AEN, AGGF1, AGO2, AHR, AK4, AKAP10, AKAP12, AKAP13, AKT3, ALCAM, ALDH1A3, ALS2, AMD1, AMMECR1, AMPD3, AMPH, ANK1, ANKH, ANLN, ANXA1, ANXA2, ANXA5, AP1G1, AP2B1, AP3B1, APAF1, APBB2, APC, APOC1, APPBP2, ARCN1, ARF6, ARFGAP3, ARFGEF1, ARFGEF2, ARHGAP27, ARHGAP29, ARHGAP5, ARHGEF12, ARHGEF3, ARHGEF7, ARHGEF9, ARID4A, ARID5B, ATAD2, ATF1, ATF3, ATF4, ATF6, ATG4A, ATP1A1, ATP2A2, ATP2B1, ATP2C1, ATP6V0A1, ATP8B1, ATRN, ATRX, B4GALT1, B4GALT5, BAG3, BCAT1, BCL2A1, BCL2L11, BCL6, BIRC2, BIRC3, BMF, BMP2, BMPR1A, BMPR1B, BMPR2, BNIP3L, BRMS1L, BTG1, BTG2, BTRC, BUB3, C1QC, C3AR1, C5, C5AR1, CA2, CAB39, CAB39L, CACYBP, CALCRL, CALD1, CALM1, CAP2, CASP3, CASP4, CASP8AP2, CAST, CAV1, CBL, CBLB, CCDC106, CCL2, CCN1, CCN2, CCNA2, CCNF, CCNG1, CCNK, CCNT1, CCP110, CCSER2, CCT2, CCT3, CCT4, CCT5, CCT6A, CD14, CD247, CD2AP, CD44, CD46, CD47, CD55, CD59, CD86, CDA, CDC14B, CDC27, CDC42BPA, CDCA3, CDH2, CDH6, CDK2, CDK6, CDKN1A, CDKN1B, CDKN1C, CDKN2AIP, CDKN2B, CDKN2C, CDON, CEBPG, CELF2, CENPN, CEP250, CEP72, CGRRF1, CHAC1, CHEK1, CHEK2, CHRNA5, CHST3, CIT, CKAP5, CKS1B, CKS2, CLASP1, CLIC2, CLIP1, CLIP2, CLTC, CNOT2, CNOT4, CNOT6, CNP, CNTFR, COL4A1, COLGALT1, COPB2, COPZ2, CPM, CPQ, CREBBP, CSE1L, CSRNP2, CSRP2, CTCF, CTSC, CTSS, CUL1, CUL3, CUL5, CXCL1, CXCL8, CXCR4, CYBB, CYFIP2, CYLD, DAAM1, DAB2, DBF4, DCAF10, DCBLD2, DCK, DCLRE1B, DCP1A, DCP2, DCUN1D1, DDIT3, DDX18, DDX21, DDX60, DEK, DFFA, DGKG, DHCR24, DHX15, DHX58, DKK1, DLG1, DLK2, DMD, DNAJA1, DNAJA4, DNAJB1, DNAJB4, DNAJB9, DNAJC3, DNM1L, DNTTIP2, DPP4, DPYD, DR1, DRAM1, DSCC1, DST, DUSP1, DUSP3, DYNLL2, DYRK1A, DYRK2, ECT2, EDIL3, EED, EFNA5, EGR1, EI24, EIF1AX, EIF2AK2, EIF2AK3, EIF2S1, EIF2S2, EIF3A, EIF3J, EIF4A2, EIF4E, EIF4EBP1, EIF4G2, EIF4G3, EIF5, ELL2, ELOVL5, ELOVL6, ELP1, EPB41, EPB41L2, EPHA2, EPRS1, ERAP2, ERO1A, ERRFI1, ETF1, ETS1, ETV4, ETV5, EVI5, EXOC2, FANCC, FAP, FAS, FBLN5, FBXO34, FBXO5, FBXW7, FCER1G, FCGR2B, FDX1, FGD4, FGD6, FGF13, FGF22, FGFR3, FGGY, FKBP4, FOS, FOSB, FOSL2, FOXJ2, FOXN3, FOXO3, FPR1, FYB1, G3BP1, GABRA3, GADD45A, GADD45B, GAL, GALM, GALNT1, GAMT, GAPVD1, GBE1, GBP4, GCLM, GEM, GFPT2, GLS, GMPS, GNAI3, GNB4, GOLGA4, GPD1L, GPNMB, GPRC5C, GREM1, GSK3B, GSPT1, GSR, GUCY1A1, GUCY1B1, H2AC25, H2AJ, H2AZ1, H2BC12, HCLS1, HDAC9, HDGF, HELZ2, HERC3, HERC6, HERPUD1, HGF, HIF1A, HK2, HLA-DRA, HMGA1, HMGCR, HMGCS1, HMOX1, HNRNPA2B1, HNRNPA3, HNRNPC, HNRNPR, HNRNPU, HOOK3, HS3ST1, HSD11B1, HSP90AB1, HSP90B1, HSPA13, HSPA4, HSPA4L, HSPA5, HSPA8, HSPA9, HSPB1, HSPD1, HTATIP2, HUS1, HYCC2, ICOSLG, IDI1, IDUA, IER3, IFI27, IFI35, IFI44, IFI44L, IFIH1, IFIT1, IFIT3, IFNAR1, IFRD1, IGF1R, IGF2R, IGFBP2, IKZF2, IL10RA, IL15RA, IL1B, IL1R1, IL3RA, IL4R, INPP4B, INSIG1, IPO7, IRAK2, IRF1, IRF8, IRS1, IRS2, ISG15, ITGAM, ITGAV, ITGB1, ITGB2, ITGB8, JAG1, JAK2, JMJD6, KATNA1, KCND1, KCNJ8, KCNMA1, KDM7A, KIF11, KIF1B, KIF2A, KIF3B, KIF3C, KIF5A, KIF5B, KIF5C, KIFAP3, KIT, KLF3, KLF6, KLF7, KLHDC8A, KLK7, KLKB1, KMT5A, KPNA2, KPNB1, KRT19, LAMC1, LAMP2, LAPTM5, LARGE1, LAT2, LATS1, LBR, LCLAT1, LCP1, LCP2, LDHA, LDLR, LEF1, LFNG, LGALS3BP, LIFR, LIPA, LMAN1, LPIN2, LPL, LRPPRC, LY6E, LY96, MAFF, MAGI2, MAGIX, MAP1B, MAP2K3, MAP3K1, MAP3K20, MAP3K7, MAP3K8, MAPK1, MAPK10, MAPK14, MAPK8, MAPK9, MAPRE1, MARCHF8, MCL1, ME1, MET, MFHAS1, MGP, MID1IP1, MIOS, MKNK2, MMP16, MOSPD1, MOV10, MPZL2, MSR1, MT2A, MTHFD2, MTHFD2L, MTIF2, MTMR10, MXD1, MYH10, MYH9, MYL12A, MYO15A, MYO1E, NABP1, NAMPT, NAP1L1, NAPG, NBN, NCBP1, NCK1, NCK2, NCOA3, NCOA4, NCOA6, NDRG1, NEDD4L, NEDD9, NEFH, NEK7, NF1, NFAT5, NFIB, NFIL3, NFKB1, NFKB2, NFKBIA, NFKBIZ, NGB, NGLY1, NHLH2, NIN, NIPBL, NKX3-1, NMT1, NOLC1, NOP14, NOP16, NOP2, NOTCH4, NPTX2, NR1D2, NR3C1, NR4A1, NR4A2, NSD2, NUDT15, NUDT21, NUP153, NUP50, NUP58, NUP98, NUPR1, OAS1, ODC1, OLR1, OPRK1, ORC2, OSGIN1, OSMR, P2RX6, P2RX7, P4HA1, P4HA2, PAFAH1B1, PAICS, PAIP1, PCBP1, PCDH7, PCGF5, PCK1, PCLO, PCM1, PDE4B, PDE6B, PDIA6, PDK3, PDLIM5, PDP1, PDS5B, PGK1, PGM2, PHF3, PHLDA1, PIAS1, PICALM, PIK3CA, PIK3CG, PIKFYVE, PIM1, PITPNB, PKD2, PLAUR, PLCB1, PLCB4, PLCL1, PLEK, PLIN2, PLOD1, PLOD3, PLPPR4, PLSCR1, PMEPA1, PML, PNMT, PNP, PNRC1, POM121, PPA1, PPARG, PPARGC1A, PPAT, PPM1A, PPM1D, PPP1R15A, PPP4R2, PRDM4, PREX1, PRIM2, PRKAA2, PRKAR2A, PRKAR2B, PRKCA, PRKCB, PRKCE, PRKG2, PRNP, PROCR, PRODH, PRP4K, PRPS1, PRPS2, PSMD12, PTCH1, PTEN, PTGES3, PTGS2, PTPN11, PTPN14, PTPRC, PTPRD, PTPRE, PTTG1, PTX3, PVR, QDPR, RAB27A, RAB4A, RAB5A, RAB9A, RABGAP1L, RACGAP1, RAD1, RAD21, RAD23B, RAD50, RAD51C, RAD54L, RAF1, RALB, RALBP1, RAN, RANBP9, RAPGEF5, RASA1, RASAL2, RASGRP1, RB1, RBL1, RBPJ, RCAN1, RCHY1, REL, RELA, RELB, RFC1, RGS1, RGS11, RGS16, RGS4, RHBDF2, RICTOR, RIOK3, RIPK2, RNASEL, RNF144B, RNF19A, RNF19B, RNF4, ROCK1, RORA, RPS27L, RPS6KA1, RPS6KA3, RRAD, RSAD2, RSL1D1, RTP4, RYR1, S100A10, S100A12, S100A4, S100A9, SAMD9L, SASS6, SAT1, SATB1, SC5D, SCAF8, SCAMP1, SCRN1, SDCBP, SEC24D, SEC61A1, SELENOP, SELL, SERBP1, SERPINA1, SERPINA3, SERPINA5, SERPINE1, SERPINH1, SESN1, SET, SFMBT1, SFRP1, SGK1, SH2B3, SH3GL2, SHROOM2, SIAH2, SIDT1, SKAP2, SLA, SLBP, SLC11A2, SLC12A2, SLC16A6, SLC1A5, SLC25A37, SLC26A2, SLC2A3, SLC30A3, SLC30A5, SLC35D1, SLC38A1, SLC38A2, SLC38A3, SLC3A2, SLC6A12, SLC7A1, SLIT2, SLIT3, SMAD2, SMAD3, SMARCC1, SMC1A, SMC2, SMC3, SMC4, SMC6, SMPDL3A, SNAP23, SNAP91, SNRPG, SNTB1, SNX2, SNX9, SOCS3, SOCS5, SORBS2, SOS1, SPOCK1, SPOP, SPP1, SPR, SPSB1, SPTB, SPTBN1, SPTBN2, SQLE, SQSTM1, SRGN, SRPK1, SRPX, SRSF1, SRSF10, SRSF3, SRSF7, SSB, SSH2, SSR1, ST8SIA4, STAG1, STAM, STAM2, STARD4, STARD7, STAU1, STEAP3, STIP1, STK38L, STK39, STOM, STRN, STX7, SWAP70, SYNCRIP, SYNJ1, SYNJ2, SYT11, TACR1, TAL1, TAP1, TARDBP, TARS1, TAS2R4, TBK1, TCEA1, TCP1, TENT4A, TES, TFDP2, TFPI, TGFBI, TGFBR1, TGFBR2, TGFBRAP1, TGM1, THNSL2, TIAM1, TIPARP, TLK1, TLR2, TM4SF1, TMCC2, TMPO, TMX1, TNC, TNFAIP3, TNFRSF12A, TNFRSF1B, TNRC6B, TNS1, TOGARAM1, TOM1L1, TOMM70, TOP1, TOR1AIP2, TPBG, TPM1, TPM4, TRAF2, TRIAP1, TRIO, TRIP10, TSC22D1, TSPAN5, TTC39B, TUBD1, TUBGCP3, TXNIP, TXNRD1, UAP1, UBA2, UBA7, UBE2D3, UBE2J1, UBR7, UCK2, UFM1, UPF1, USO1, USP1, USP12, USP14, USP18, USP8, VAMP4, VAPA, VCAN, VCL, VDAC1, VEGFA, VEZF1, WASF2, WASL, WDR33, WDR37, WIPF1, WNT5A, WWP1, XBP1, XIAP, XPC, XPO1, XPO7, XPOT, XRCC5, YIPF6, YPEL1, YTHDC1, YWHAB, YWHAQ, YWHAZ, ZBTB10, ZBTB16, ZEB1, ZFP36, ZFPM2, ZMAT3, ZMIZ1, ZNF292, ZNF365, ZW10

Column: Table_3.XLSX-REGULATED_PATTERNS-EXONS-Unnamed_2
Caption: in entorhinal cortex (Supplementary Table 2); 2,196 changes in gray matter of temporal cortex (**Supplementary Table 3**)  Click here for additional data file
Genes (499): ABCA2, ABCA8, ABCB1, ABCC5, ABCD4, ACOT9, ACP2, ADAM22, ADARB2, ADGRB2, ADGRL3, ADGRV1, AHI1, AKAP8L, AKT2, ALG13, ALKBH4, ALS2, AMPD2, ANAPC2, ANK2, ANKRD10, ANKRD12, ANKRD36, ANKS6, ANLN, AP3B2, ARAP2, ARFGAP2, ARHGAP12, ARHGAP17, ARHGEF25, ARMCX2, ARMCX4, ARPC5L, ARRB1, ARSA, ASH2L, ATAD3B, ATF7, ATG13, ATOSA, ATP1A2, ATP6V0E2, ATRN, AZIN2, B4GALT4, BANP, BBOF1, BCAS1, BEST1, BOK, BPTF, BROX, BRPF3, BSDC1, BUD23, C1orf35, C3orf18, C8orf34, CACTIN, CADM1, CADM2, CAPRIN2, CARS2, CCAR1, CCDC125, CCDC3, CCDC66, CCDC88B, CD14, CD46, CDC42BPA, CDH23, CDK18, CEP192, CEP43, CEP97, CERS2, CFAP44, CHD5, CHFR, CHPF, CHRD, CLBA1, CLCA4, CNOT3, CNP, CNPY3, CNTNAP4, COPS7B, CPAP, CREM, CRLS1, CSMD1, CTTN, CUTA, CUX1, CYB5D2, CYREN, CZIB, DCAF10, DCAF16, DCTN3, DDX42, DDX55, DENND3, DHRS4L2, DLG1, DMPK, DMXL2, DNMT1, DOCK5, DPY19L2, DRC11, DTNA, DZIP3, ECHDC1, ECHDC2, EEF1A2, EHBP1L1, EIF4E2, EIF4G3, ELP2, ELP3, ENOSF1, ERBB3, ETNPPL, EVI2A, EVI5, EVI5L, EXD3, EXOC7, EXOSC10, EZH1, FAM13C, FAM168A, FAM229A, FASTK, FASTKD4, FAXDC2, FBXL6, FBXO46, FBXW11, FKBP11, FMN2, FOLH1, FRA10AC1, FRMD8, FSD1, FTCD, FTH1, FXR1, GAB1, GARNL3, GBP4, GMPPA, GOSR2, GPT, GRIK2, GRM7, GSN, GTPBP10, HABP4, HCN3, HDAC11, HDAC3, HDAC7, HECTD2, HERPUD2, HGS, HMBOX1, HMGCLL1, HNRNPA3, HNRNPC, HNRNPDL, HOPX, HP1BP3, HSP90AB1, HSPBP1, HSPH1, IDE, IDUA, IFT122, IFT43, IFT81, IL4R, INTS9, IPO13, ITCH, ITPRID2, KANSL3, KATNAL1, KCNH8, KEL, KIAA1586, KIAA1755, KIF13B, KIF1A, KLHL3, KMT2E, KMT5C, LAMA2, LAMA4, LARP1B, LARP6, LETMD1, LIG1, LIPA, LNPEP, LPIN1, LRFN5, LRP2BP, LRP8, LRRC34, LRSAM1, LTA4H, LUC7L, MAGI2, MAP3K9, MAP9, MAPK3, MAPK7, MARCHF7, MBD4, MCM3, MCRIP2, MDM4, MDN1, METTL5, MINK1, MLF1, MLIP, MMP17, MMP28, MMS19, MPDZ, MRAS, MRPL55, MRPS12, MRPS25, MSL1, MST1, MTA1, MTARC1, MTX1, MYH7B, MYO15B, MYT1L, NAGK, NAV1, NCAPD2, NDRG4, NECAB1, NEDD1, NEIL2, NEK9, NF2, NFIX, NIPA2, NLRX1, NOP53, NPC1, NRBP2, NRG1, NSD3, NT5C2, NUB1, NUDT14, OBSL1, ODF2, OSMR, OTULIN, PACRGL, PARL, PBX1, PBX3, PDE1C, PDE8A, PDGFA, PDHA1, PDP1, PELI3, PEX5L, PHF21A, PHLDB3, PIP4K2A, PLA2G6, PLEKHA6, PLEKHG5, PLEKHH2, PLEKHH3, PLEKHJ1, PLXNB1, PML, PMS2, PNPLA8, POFUT2, POGZ, POMT1, PPA2, PPHLN1, PPIL2, PPP1R11, PPP1R2, PPP1R3E, PRDM8, PRODH, PRPF3, PRPSAP2, PSAT1, PTGDS, PTPRE, PTPRM, PTPRS, PYGB, QTGAL, RAB15, RAB18, RAB3IP, RABL2B, RAD52, RANBP3L, RAP1GAP, RAPGEF3, RASA2, RASAL1, RASSF4, RBBP9, RBFOX2, RBM23, RBM26, RBMX, RCBTB2, RGS11, RGS9, RHBDD3, RILPL1, RNASE1, RNF167, RNF24, RNF7, RNH1, RNMT, RPL28, RPL6, RPS6KL1, RPS9, RRN3, RSAD1, RSRP1, RTKN, RUVBL2, SEC16A, SEC23IP, SECISBP2L, SEMA6A, SEMA6C, SENP7, SETD4, SETD5, SETD6, SHMT1, SHROOM4, SLAIN1, SLC11A1, SLC25A19, SLC26A6, SLC35C1, SLC3A2, SLC5A11, SLC66A2, SLC6A13, SLC6A6, SLC8A1, SLCO1A2, SLCO4A1, SLF2, SLITRK1, SMAD6, SMNDC1, SMPD4, SMTN, SMURF1, SNCAIP, SNORC, SNX16, SNX22, SORBS1, SORCS2, SPAG8, SPEG, SPHK2, SPOP, SPP1, SREBF2, SREK1, SRRM2, SRSF10, SRSF5, SSBP2, ST18, ST3GAL6, STAB1, STARD3, STEAP2, STK25, STX17, SURF4, TANGO2, TARDBP, TARS2, TBCD, TCF25, TDG, TEPSIN, TEX30, TF, TGFBRAP1, THAP6, THOC5, TIA1, TMEM126B, TMEM170A, TMEM222, TMEM254, TMEM74B, TMPO, TMPRSS5, TMTC4, TMX3, TNFRSF14, TNK2, TNNT1, TOM1L1, TP53I13, TPM1, TPRA1, TRIP10, TRMT44, TRNAU1AP, TRO, TSEN15, TSN, TSPAN15, TTC19, TTC21A, TTLL7, TTYH2, UBAC2, UBE2D3, UBXN11, UBXN4, UCHL1, UHRF2, ULK3, UNC13B, UPF3A, USP28, USP35, USP45, VIPR1, VPS26C, VPS8, VRK3, VWF, WASHC2C, WDR27, WDR48, WDR73, XPA, XRCC1, XRRA1, XYLT2, YME1L1, YPEL5, ZBTB21, ZCCHC17, ZDHHC6, ZDHHC8, ZFYVE16, ZMYND11, ZMYND8, ZNF142, ZNF189, ZNF205, ZNF207, ZNF232, ZNF37A, ZNF429, ZNF544, ZNF568, ZNF585A, ZNF692, ZNF785, ZNF799, ZNF800, ZNF821, ZRSR2

Column: Table_3.XLSX-REGULATED_PATTERNS-EXONS-Unnamed_14
Caption: in entorhinal cortex (Supplementary Table 2); 2,196 changes in gray matter of temporal cortex (**Supplementary Table 3**)  Click here for additional data file
Genes (499): ABCA2, ABCA8, ABCB1, ABCC5, ABCD4, ACOT9, ACP2, ADAM22, ADARB2, ADGRB2, ADGRL3, ADGRV1, AHI1, AKAP8L, AKT2, ALG13, ALKBH4, ALS2, AMPD2, ANAPC2, ANK2, ANKRD10, ANKRD12, ANKRD36, ANKS6, ANLN, AP3B2, ARAP2, ARFGAP2, ARHGAP12, ARHGAP17, ARHGEF25, ARMCX2, ARMCX4, ARPC5L, ARRB1, ARSA, ASH2L, ATAD3B, ATF7, ATG13, ATOSA, ATP1A2, ATP6V0E2, ATRN, AZIN2, B4GALT4, BANP, BBOF1, BCAS1, BEST1, BOK, BPTF, BROX, BRPF3, BSDC1, BUD23, C1orf35, C3orf18, C8orf34, CACTIN, CADM1, CADM2, CAPRIN2, CARS2, CCAR1, CCDC125, CCDC3, CCDC66, CCDC88B, CD14, CD46, CDC42BPA, CDH23, CDK18, CEP192, CEP43, CEP97, CERS2, CFAP44, CHD5, CHFR, CHPF, CHRD, CLBA1, CLCA4, CNOT3, CNP, CNPY3, CNTNAP4, COPS7B, CPAP, CREM, CRLS1, CSMD1, CTTN, CUTA, CUX1, CYB5D2, CYREN, CZIB, DCAF10, DCAF16, DCTN3, DDX42, DDX55, DENND3, DHRS4L2, DLG1, DMPK, DMXL2, DNMT1, DOCK5, DPY19L2, DRC11, DTNA, DZIP3, ECHDC1, ECHDC2, EEF1A2, EHBP1L1, EIF4E2, EIF4G3, ELP2, ELP3, ENOSF1, ERBB3, ETNPPL, EVI2A, EVI5, EVI5L, EXD3, EXOC7, EXOSC10, EZH1, FAM13C, FAM168A, FAM229A, FASTK, FASTKD4, FAXDC2, FBXL6, FBXO46, FBXW11, FKBP11, FKBP5, FMN2, FOLH1, FRA10AC1, FRMD8, FSD1, FTCD, FTH1, FXR1, GAB1, GARNL3, GBP4, GMPPA, GOSR2, GPT, GRIK2, GRM7, GSN, GTPBP10, HABP4, HCN3, HDAC11, HDAC3, HDAC7, HECTD2, HERPUD2, HGS, HMBOX1, HMGCLL1, HNRNPA3, HNRNPC, HNRNPDL, HOPX, HP1BP3, HSP90AB1, HSPBP1, HSPH1, IDE, IDUA, IFT122, IFT43, IFT81, IL4R, INTS9, IPO13, ITCH, ITPRID2, KANSL3, KATNAL1, KCNH8, KEL, KIAA1586, KIAA1755, KIF13B, KIF1A, KLHL3, KMT2E, KMT5C, LAMA2, LAMA4, LARP1B, LARP6, LETMD1, LIG1, LIPA, LNPEP, LPIN1, LRFN5, LRP2BP, LRP8, LRRC34, LRSAM1, LTA4H, LUC7L, MAGI2, MAP3K9, MAP9, MAPK3, MAPK7, MARCHF7, MBD4, MCM3, MCRIP2, MDM4, MDN1, METTL5, MINK1, MLF1, MLIP, MMP17, MMP28, MMS19, MPDZ, MRAS, MRPS12, MRPS25, MSL1, MST1, MTA1, MTARC1, MTX1, MYH7B, MYO15B, MYT1L, NAGK, NAV1, NCAPD2, NDRG4, NECAB1, NEDD1, NEIL2, NEK9, NF2, NFIX, NIPA2, NLRX1, NOP53, NPC1, NRBP2, NRG1, NSD3, NT5C2, NUB1, NUDT14, OBSL1, ODF2, OSMR, OTULIN, PACRGL, PARL, PBX1, PBX3, PDE1C, PDE4DIP, PDE8A, PDGFA, PDHA1, PDP1, PELI3, PEX5L, PHF21A, PHLDB3, PIP4K2A, PLA2G6, PLEKHA6, PLEKHG5, PLEKHH2, PLEKHH3, PLEKHJ1, PLXNB1, PML, PNPLA8, POFUT2, POGZ, POMT1, PPA2, PPHLN1, PPIL2, PPP1R11, PPP1R2, PPP1R3E, PRDM8, PRODH, PRPF3, PRPSAP2, PSAT1, PTGDS, PTPRE, PTPRM, PTPRS, PYGB, QTGAL, RAB15, RAB18, RAB3IP, RABL2B, RAD52, RANBP3L, RAP1GAP, RAPGEF3, RASA2, RASAL1, RASSF4, RBBP9, RBFOX2, RBM23, RBM26, RBMX, RCBTB2, RGS11, RGS9, RHBDD3, RILPL1, RNASE1, RNF167, RNF24, RNF7, RNH1, RNMT, RPL28, RPL6, RPS6KL1, RPS9, RRN3, RSAD1, RSRP1, RTKN, RUVBL2, SEC16A, SEC23IP, SECISBP2L, SEMA6A, SEMA6C, SENP7, SETD4, SETD6, SHMT1, SHROOM4, SLAIN1, SLC11A1, SLC25A19, SLC26A6, SLC35C1, SLC3A2, SLC5A11, SLC66A2, SLC6A13, SLC6A6, SLC8A1, SLCO1A2, SLCO4A1, SLF2, SLITRK1, SMAD6, SMNDC1, SMPD4, SMTN, SMURF1, SNCAIP, SNORC, SNX16, SNX22, SORBS1, SORCS2, SPAG8, SPEG, SPHK2, SPOP, SPP1, SREBF2, SREK1, SRRM2, SRSF10, SRSF5, SSBP2, ST18, ST3GAL6, ST7, STAB1, STARD3, STEAP2, STK25, STX17, SURF4, TANGO2, TARDBP, TARS2, TBCD, TCF25, TDG, TEPSIN, TEX30, TF, TGFBRAP1, THAP6, THOC5, TIA1, TMEM126B, TMEM170A, TMEM222, TMEM254, TMEM74B, TMPO, TMPRSS5, TMTC4, TMX3, TNFRSF14, TNK2, TNNT1, TOM1L1, TP53I13, TPM1, TPRA1, TRIP10, TRMT44, TRNAU1AP, TRO, TSEN15, TSN, TSPAN15, TTC19, TTC21A, TTLL7, TTYH2, UBAC2, UBE2D3, UBXN11, UBXN4, UCHL1, UHRF2, ULK3, UNC13B, UPF3A, USP28, USP35, USP45, VIPR1, VPS26C, VPS8, VRK3, VWF, WASHC2C, WDR27, WDR48, XPA, XRCC1, XRRA1, XYLT2, YME1L1, YPEL5, ZBTB21, ZCCHC17, ZDHHC6, ZDHHC8, ZFYVE16, ZMYND11, ZMYND8, ZNF142, ZNF189, ZNF205, ZNF207, ZNF232, ZNF37A, ZNF429, ZNF544, ZNF568, ZNF585A, ZNF692, ZNF783, ZNF785, ZNF799, ZNF800, ZNF821, ZRSR2
